Paper: PMC9643472
Source: Rummagene, which extracts columns of genes from supplementary tables. Genes are given as human symbols even where the study used another organism, and not in the table's order.

Column: Table_1.docx-0-Protein_ID
Caption: Click here for additional data file
Genes (45): ADAM8 CALR CCL13 CCL23 CCL5 CD14 CD84 CLEC10A CLEC5A CLU CRIPTO CRTAM CSF1 CTSB CTSL CTSS CXCL16 EDAR FCRL1 ICAM1 ICAM2 ICAM3 IL10 IL15 IL18 IL27 IL34 IL4 LAMP1 LEP LGMN MIF MMP2 PTPN2 SFTPD SH2D1A SPI1 THBS1 TLR2 TLR3 TLR4 TNFRSF9 TREM2 XCL1 XIAP
